Gene lists read by software from the paper's tables and supplementary files (Rummagene). Names were converted to human gene symbols, whatever the organism studied; row order is not kept.

Genes (423): IQSEC1 CYBA PTPA VPS33A ECE1 FOXO4 CLCN1 LOXL3 FHL3 RCN3 CARNS1 FYCO1 RHOB PLEKHJ1 PTOV1 ZMAT5 LGALS1 VAC14 FASTK ETFRF1 CCDC13 TMEM143 RPP25 ZFYVE9 LONRF1 DVL3 MYLK4 SIGLEC7 SPTAN1 PLEC COX5B PSENEN HADH NDUFB11 STARD10 PPP1R1A PRDX5 RTN2 POFUT2 PPP2R1A SPSB1 IGFBP4 WDTC1 SLC2A4RG MAPRE3 METTL26 CLPB NRBP1 EEF1G RNF5 EFHD1 RPL23A COXFA4L2 CALR TMEM160 STIM1 NCKAP1 PTPRO BCL6B BCL9L HDAC7 SMCO1 MXD4 SNAI3 ZDHHC7 TNS1 SPAG7 NUPR1 BANF1 SMARCB1 PAM16 DCTN3 SBNO2 OGG1 APPL1 S100A1 LTBP3 BBLN MLLT6 GRIK2 ABHD14A LYRM7 ACADM YBX1 CHAD AHDC1 CTDNEP1 TRIP10 SUMO3 SEMA5A ATP5MF ATP6V0C RAD23A MRPL33 KLHL31 TFEB SRP14 SNCG USF2 SCN4A MID1IP1 MAP2K7 ACE FAAP20 SZRD1 TRIR COX6C NDUFS1 PLEKHH1 CTAGE9 RAB10 TRAPPC1 SELENOO PDGFB MBD3 CDK16 SELENOP MRPS6 PYGO2 MB RPL37A RASD2 EXD2 UNC5B NPEPPS SNRPE COX8A H1-0 CACYBP MAZ CKM NDUFS8 CD151 PRMT1 ZNF787 QPRT RGS3 PDE11A GPX4 FDX2 NOTCH3 DHRS7C TRMT61B RSPH10B2 GPRC5B TSR2 NDUFB7 ARHGAP35 NOSIP WNK2 HIGD2A PHPT1 HDAC9 SHISA4 CAPNS1 CUEDC2 NDUFA7 RYR1 RXRG TMEM52 CPTP RPL27A SRPRA PFN1 RUFY1 FAM53B DMTN SIRT5 UBE2D4 CUL7 PRRC2A FRMPD1 SCRN3 HPN PMEPA1 SHISA2 COL6A2 OST4 INHBC CENPB AURKAIP1 ERI3 RAB35 CHCHD10 DDA1 SMTN PTMS BTBD2 MRPL38 BLVRB BHLHE41 MAP3K12 TOM1 RAMP2 RBM38 SCN1B MAPKAPK2 FNDC5 MIB2 SNX3 FUZ RUSC1 PABPN1 KLC4 LAMB2 GRSF1 BCKDHA IER3IP1 PKD1 COX7A1 NR2F6 ABTB1 ANO5 SYCP2 HSF1 TXN GSTK1 MTHFSD TLE5 TMEM219 EIF4B GNA11 LSM3 SLC4A2 SORBS3 MAP2K2 SNRPB MCRS1 ALDOA MRPL11 COX6A2 PGAM2 MRPS28 EGFL7 EMILIN1 MTLN TBKBP1 F10 PKN1 KCNS3 MCRIP2 ROGDI CAMK2G HDGF SLC29A1 BTBD6 RABAC1 HSF4 PLD3 ANP32A CALML6 SBK1 ACSF2 GET3 ZSWIM1 PCGF1 DHX34 ZNF576 CFL1 UQCRB BSG C11orf68 RPL38 PARVB RANBP3 CALM3 ZNF423 DAD1 SH3GLB2 MASP1 RAB1B FITM1 FKBP1A SPEG VAMP2 ZNF580 GADD45GIP1 UQCRC1 ACIN1 APPL2 FEM1A ITGA11 ACHE GOLGA2 VSIG10 VDAC3 ACADS MCCC2 ATP5MK IGFBP5 FKBP8 PDP1 SRRD TEF LPCAT4 PLEKHH3 G0S2 PLCD4 INO80E NUCB1 NFIX DBI PAGR1 CALCOCO1 MAF1 PDE4A TFIP11 EYA1 RAB33B MOSPD3 DCAF15 PPP5C DAB2IP PARK7 PNPLA2 DMPK CCDC124 H2BC5 RASL12 COL11A2 KAT2A MRPL54 ARID1A HSPBP1 EN1 EHBP1L1 PKM AKAP1 SLC37A4 NDRG2 SMAD3 ELAVL3 NDUFS7 TENT5C PDLIM7 CITED4 DOK1 EMC9 ARAP3 SELENON EEF1A2 AAAS COPE KLHDC3 BCL2 CISD1 RNLS YBX3 GRINA PRKACA SNTA1 ATP6V1F ALKBH7 CDH5 TPM4 REX1BD EPHX1 RAB5B NR1H2 PIN1 IPO13 FIZ1 NREP PPP1R16A DRAP1 SNX27 USF3 GAPDH RASSF3 CDC37 OGFR ABHD4 CS PRKCSH JUND TEK FRAT2 AIG1 ATP5F1D CRAT IRF3 BIVM CIROZ YIF1B ERAL1 MRPL48 RASAL3 ALG12 WAS JUP PARP10 KMT5A HSPB3 BLOC1S1 RNF167 UBTF PET100 ABHD17A MAPK3 CRIP2 RALY PMF1 SELENOW HOXC10 ERF MT-ND2 BCL7C PNPLA6 ARPC4 NDUFV1 SUMF2 PBX2 YWHAE ZNF358 MGAT4B PAK4 STMN1 FXYD1 GRIP2 CLPTM1 IKBKB NIT1 MRPL2
Column: 13073_2014_59_MOESM4_ESM.xlsx-COPD_muscle_SAM_2class_unpaired-Down-regulated_genes_FDR_5_in_vastus_muscle_from_COPD_patients_compared_to_matched_controls

Genes (1349): ADPRS NCOA1 RTRAF INTS2 STX7 ZNF335 FRYL MTHFD1 TTPAL DHRS7B BLOC1S5 UBE2Z RTCB SLC25A5 ANAPC10 ZC3H14 MFAP3 FIP1L1 MIS18A SMC4 THOC5 TUT7 TXNDC12 DIAPH1 TMCO1 APBA3 FRG1 RPL24 MYPN PKP2 BEX2 SLC22A5 NPTX2 POLRMT ASCC3 ITIH4 METTL8 CCDC50 ARSG XRN2 TSHZ2 TANGO2 CHFR GPALPP1 IDI1 ARPC3 ERAP1 ANKRD49 KLHL2 TRMT6 PTGFR KCTD2 EFCAB7 C6orf89 FOXO1 CDKN2B YIPF5 ZNF426 MIS12 PSME1 MCM5 HSD17B12 PANK2 ZNF277 MIA3 ATR RNF20 GIT2 SARNP PDLIM5 CHD9 FARSB TGIF1 SON ZNF529 MMP24 VPS4B GNL2 DEF8 PDE4D LRRN3 CTPS1 PREP ZNF23 CEBPG DENND10 TGFBR1 DDX59 PEX11B SIK3 ERO1A NKAP ORC3 TSC22D1 IK LAMA2 CCDC6 STK17A ATP6V1C1 RPA3 MYF6 TDRD7 SLC4A1AP POM121 PSMB7 PLXNA2 LZTFL1 ACTG1 SFMBT2 FYTTD1 SKAP2 NEU1 CDV3 HEY1 MAGI2 REV3L PFKP DHX9 CDK2 MTF2 RNPEP TTLL7 FGGY ATOH8 LRP4 ANTXR2 BAZ1A UNC119B GATAD1 UBLCP1 RNPS1 CNOT9 ZNF700 AAGAB APOLD1 MACF1 ENDOD1 C4orf46 SLF2 TTLL11 SIK2 IRAK2 SYVN1 GADD45A MMAA SQOR NPL CDYL FAM114A2 NNMT DPP3 GNAQ B3GNT5 FASTKD2 CPSF6 MYOZ2 MBD2 MED8 ARHGEF7 ZNF516 BACH1 DENND5B SCAMP1 ACO1 SLC7A2 PHIP EIF3I USP32 KANSL1 RPL6 CREBZF IFFO2 NSRP1 ZNF12 NUMB SHOC2 RIOX2 ZNF782 QNG1 BCAR3 BUD13 HOOK3 GSTCD MT1F ADCK2 AQR CEP192 GRAMD2B CBR1 SRSF10 SCN3B EIF3L GOSR2 UNK RCN2 MT1E USP34 EEF1A1 ANKHD1 EBNA1BP2 CHMP2B UGP2 UGCG PRKCA BLCAP EBF2 EEA1 PLEKHB2 POLR3E GPATCH2 ZNF274 THAP6 BTD DDX39A CCNK RPL17 SLC8A3 TMEM43 GMPR2 PSMC6 AKR1A1 SUPT20H TAOK3 HABP4 AREG CORO2B EIF2A LMAN1 RPAP3 NOP2 SMPDL3A CHAF1B EAPP DNTTIP2 RPS6KA5 CTNNAL1 GGA3 RYR3 CLIP1 CERT1 CDC27 CAPRIN2 MAP3K4 KLHDC10 SASH1 CFLAR CPM NAPB EOLA2 SLC33A1 DNASE1L1 GALNT10 WLS NOL10 RTTN SIX5 AMOTL1 DDB1 SS18L2 ABI1 LAMC1 G3BP2 BMAL1 ZBTB1 NUDCD2 CCSER2 PAPOLG KARS1 ZXDC TAX1BP1 TMEM127 MAMSTR KBTBD8 AFG2B ARF1 LRRC32 YAE1 MAST4 CDC42EP3 RNMT MRPL9 RRS1 KIAA1217 PDXDC1 CFAP298 IDE ALPK3 SOX6 STX17 BORCS8 SAXO6 SLK ARHGAP12 AZI2 NRDC TRAPPC6B VPS8 DIS3 GART MTSS1 DDRGK1 PAXBP1 SRPK1 OSR2 P2RX5 ETF1 ATIC STX12 SNAP23 MKRN1 PDS5B WDR25 ADPRH STX6 PCK1 CPEB4 ATP6V0A2 TM9SF2 TM7SF3 PPP1CC ATP8B1 LRRFIP1 GON4L PSMD1 TIMP4 ZNF143 UTP23 CNOT2 USO1 ZNF280D ZBTB10 COPA OTUD7B RPL19 UTP4 GPATCH1 SURF4 TANK DDX20 ABCC5 CMTM7 AMPD3 PSMC1 DNASE2 UBE2Q1 ABCA9 CORO1A GRK3 RUVBL1 HNRNPLL PTPRG ARHGAP19 USP25 AUTS2 ATF6 PPCS ITFG1 TRAPPC10 EIF3J KLC2 PRR11 SDCBP CCDC18 PRUNE1 CD2BP2 PIGC TRAPPC11 DCAF13 DGAT2 SPIRE1 PIBF1 SENP5 ZNF701 PALMD RPL23 ANKFY1 GTPBP4 GPKOW ACTC1 CHERP DNAJC5 MRAS ZNF593 CELF2 FABP4 NOB1 ZNF565 AARS1 ZW10 PPAN CFAP97 EHBP1 TMEM138 SNN FMR1 SAR1B RBM26 ANKRD2 WDR74 PM20D2 DPY19L3 MON1B TTC9C TUG1 HACL2 ARHGAP24 ZNF558 TMEM59 CNDP2 LYSET CREM MTMR1 TALDO1 CFAP61 NIFK MBTD1 CIAPIN1 CHD1L FSD1L NFKB1 NLK CACHD1 MYL12A GTF2F1 CEP85L UNC50 MCTS1 TENT5A UGT3A1 SERINC3 YAF2 RPL14 VPS37A RPL4 KCTD20 MYG1 TMF1 PNPLA8 MITD1 DHX40 IGF2R KPNA2 PTDSS1 SAAL1 CLCN5 KRR1 CFAP36 NOLC1 NBPF10 ZNF638 LCMT2 DCPH1 PDZD8 PRP4K XPC TEX10 SLC22A3 GALNT15 SYTL3 ZPR1 PNN AIMP1 EFTUD2 AATF SLBP TRMT13 ECHDC3 FOCAD TMEM38B SLC26A2 PABPC3 ARHGAP17 MAK16 TCF12 RALGAPA1 MCM2 CLCN6 TMEM68 APMAP HAUS4 EXOSC3 SAE1 FOXJ2 DMXL2 SUPT7L MARK3 TTC13 PANX1 KLF6 SLAIN2 ENPEP UBE4A LEPROTL1 NAP1L5 AXIN2 NUP93 KCNQ4 MT1H UTP14A GNL3 EED SRSF1 ANKRD44 TOR1A ITSN2 UFM1 IRS2 PIK3R3 SCAP EIF1 PSMD7 FAM177A1 PIK3CB PIR CCNL1 PNMA8A UTP6 NAA25 C2orf68 GCFC2 TMEM14B R3HDM1 ANKRD28 LIX1L ZFYVE16 PDGFC SRFBP1 RNF114 RB1 SLC25A32 MEIS2 DNAJB11 ZSCAN32 ZNHIT6 C3orf38 EMC8 CSE1L CCN1 RIMKLB VPS13D ALG8 METTL23 ALG5 ZNF567 LRRC59 LRP2BP WDPCP CIRSR GAPVD1 IPO8 SYNPO2 STRN PSMC2 FAM120A NCEH1 TASOR2 CEBPZ RAB22A ZNF224 PEDS1 PREPL RADX FAM204A ZNF77 PDE4DIP C2orf69 BLTP3B DDB2 POLK NPC1 ENOX1 VAPA GEMIN5 AFF4 SLC10A3 CYB5A DCLRE1A STAT5A HS3ST3B1 PLEKHM1 DDOST ERLIN1 ATP6V1B2 ACACA DNTTIP1 SF3A3 ACOT9 CCNC SOX9 NEK4 IMMP2L ZNF302 ZFR TAF7 BLZF1 ZNF507 OPTN PHOSPHO2 DLG5 NOL7 RRAGC RMDN2 RHOBTB3 SMAP1 STRIP2 EZH2 LRRC58 ACADL HSPA12A BACE1 ERP44 ZC3H7A CPSF3 UTP25 EBLN2 FILIP1 PLEKHF2 RASA3 MTPAP SPTLC1 NRBF2 FAM13A XIRP2 EXOSC6 EGLN3 GDAP1 CRK LRPPRC RSPRY1 HYCC1 KIF5B TMEM267 DNAJC10 RBM12 SEC24B BCL6 ZNF79 PMP22 DHX33 PTK2 NAP1L1 LAS1L DONSON ARHGAP36 EXOC2 RPL37 SLC9A6 PPWD1 MT1X GFOD1 FBXO30 SAYSD1 ITSN1 ATG4A MEST RASSF4 GPBP1L1 HPS3 ARMCX1 QRICH1 CCDC66 B3GALNT2 AMMECR1 SMYD2 TMTC1 TSR1 PYGB ZNF267 TMEM135 RPS7 PRKAR1A HSPA13 SERINC1 PRKAA1 SEC23IP SLC2A3 CHRNA1 ZNRF2 AVEN RECQL SEC23B KIZ NXT1 LEMD3 SLC38A2 BBS10 TRIM32 MCMBP UBE2F SNX5 CRELD2 PHLDA1 ADH1B TNS3 WRN TBP UBE2QL1 DPF2 ETNK1 EHD1 LARP6 SNRPA1 ZNF512 CCNDBP1 PXK EIF3M EIF3H FBLN5 PLAAT3 ANP32B CFAP58 RAI1 AK2 FZD3 RNF149 FST CSNK2A2 UFSP2 PKNOX1 METTL3 UBA2 NPAT PRPF4 ANGEL1 PABPC1 SRSF8 ADAT1 NFATC2IP RIOK2 PPP1R14C PIGM QPCT ANAPC5 HIF1A RPN2 SYNJ1 CLGN RPL36AL PTPRM EGLN1 ACTR8 ZNF568 ETNPPL TUBGCP5 IFRD1 DAP3 ABCA1 RPP38 METTL22 DERL1 SIRAL2 ZNF600 DDX55 YLPM1 ZNF207 VKORC1L1 PPP2R3C UTP15 KIF3A KLHL36 CHUK ABCD3 HPS5 MED19 MAMDC2 PIK3CA EOGT API5 GLRB NGLY1 MPP7 CREG1 RB1CC1 PDCD2 PEX3 GPCPD1 CEP120 CRYZL1 ARID2 SEC24A ATP7A PAFAH1B2 UBXN2B TTC27 USP33 RBM28 SLC66A2 VCAM1 DNAJC14 SUZ12 RPL26L1 THUMPD3 MYC GOPC USP8 MMD HEXB HPF1 BCL2L2 DDX21 SCARB2 ALG6 HMGN3 UVRAG SLC25A6 MT2A NCOR1 PLIN2 ZNF791 MT1HL1 CHMP5 NHLRC2 UBR1 PARG CASP7 ZNF33B PPP4R1 GNAL ADIPOR1 MICAL2 KCNQ5 TRIM55 PCNT SEC16A SLC38A1 PSMC5 ACER3 RNF31 SF3B2 ZNF551 PSMA7 ZNF185 C12orf76 COMMD2 CCT8 JAML MAT2A HNRNPAB XIAP SCRIB RIPOR1 ATP2B1 LTBP2 ASTN2 FUBP1 MBD6 SLC30A5 VMA21 ADIPOQ PHACTR4 RAMP1 ODF2L PPHLN1 SMAD4 DNAJA2 PRXL2C PJA2 PAAF1 HSPA14 CDKN2AIP MAP7D3 USP39 MIIP RIOK3 TRIM44 MAFF MAPK1IP1L POPDC1 TNFRSF1B GPHRA MAEA CHCHD7 MAPK1 ADNP2 DIDO1 CGRRF1 CDC40 PIGL STAG1 ACSL3 RAB18 LPL CHMP1B GUCA1B BPNT2 ZC3H3 ZBTB35 MDC1 RIOK1 SOCS6 ESF1 DNMT1 UBE2D3 UGGT2 ETS2 CDKN1A DERL2 SPIDR GGH LSG1 MAPRE2 RBM39 PLAA ERRFI1 TIGD2 JPT1 BANP PIGS POPDC2 CSTF3 XRCC5 ACVR1C ASAH2B HPRT1 IL12RB2 FAXDC2 ENC1 MATR3 RFC3 RMND1 PPP2R1B ZNF260 ABHD13 MCPH1 FAR1 NSMCE2 GCC1 BCAP29 ADAM10 ZDHHC17 CLASP1 BRAF MSRB1 AGFG1 APOL6 ORMDL2 GOLGA4 NOP14 EP400 TTC39B FNIP2 LITAF STX3 BIRC3 PAPOLA MKLN1 RAMAC FBL MED29 TF SFR1 SCAF4 DDX18 EIF3D TRMT1 CARS1 SPCS1 ALG2 SMS HACD1 CYRIA FKBP15 SPG21 UBE2J1 MAP3K7 C1RL TRIM33 BZW1 SRP72 CES3 XPNPEP1 HNRNPH3 AHI1 CTDSPL2 NRAS SIM1 ABLIM2 ODR4 RPS16 SLC71A1 SUSD6 PPP2R5A ATP9B LRRC8D OGA SMIM3 MAP3K7CL SLC38A4 COPB2 FBXW5 EXOSC8 ELAC2 PWP1 CEBPA PTAR1 BTG1 TMEM41A MAP3K20 SETD7 PRKAR2B EIF3E CCDC91 GSS HEATR3 BLVRA KICS2 ATG2B QTRT2 NELFE FBXO22 DUSP4 PSMG2 PRICKLE1 FRMD4A IL31RA BEST3 YWHAB AACS TSNAX GDI2 MAP4K5 TNFRSF21 RPLP1 RPS17 PUM1 TNIK NOC3L DRAM2 PRTG SLC41A3 ELL2 SMC5 MAP3K2 SNAP29 TXNDC9 EGFR PSMD14 SUPT16H RPS8 PRMT5 ZRANB3 ABHD15 DTD1 PTEN POT1 C1orf216 CCPG1 KRCC1 PDCD10 IPO5 TDRD3 SLC19A2 METAP2 TAF12 CERS2 FAM149B1 GNS NBEAL1 CAMLG COPB1 THSD7A SELENOI BTF3 DNAAF9 ZNF45 MOSMO DDX11 SIPA1L2 MYH3 GORASP2 ZNF655 ANKRD10 RPF2 PPP1R3E TBCE ZMYM5 ZFAND1 DAPK3 RPS25 PIK3C2A ADAMTS1 PMM1 RNF217 MED17 INO80D DNAJB9 TMED7 JAZF1 ACTR3B ZNF451 ACSL5 SPAG9 RGS2 POLR1C CKAP5 ATF7IP COG1 TMEM248 ISOC1 PRPF38A ANGPT2 DNAJC2 RNF150 ANGEL2 TMED5 TRMT11 OSBPL3 RPL11 CHMP2A MAN1B1 TMEM209 TBC1D22B PRXL2A PDCD6IP KIAA1671 TNFRSF12A PERP SEC11A MSMO1 TTC19 SACM1L IGF2BP2 HTRA2 SMTNL1 KIDINS220 RPS6 STAM HMGB2 DIP2B PDS5A EIF3A LTBR THAP10 PCNA MAP4K3 DHDDS VRK3 ZCCHC7 ALKBH2 NSUN4 SEPSECS RC3H2 TMEM237 CCNT2 CEP76 DUSP18 ZDHHC13 ESYT2 EVA1C SCYL2 FDXR ELAC1 ATMIN APEX1 DHCR24 UTP20 NPM1 SLC71A2 C15orf40 EPS8 RMC1 IRF2BP2 SCLY BRPF1 RAE1 HMGXB3 FADS1 ZNF398 EXOSC9 ABCE1 PLSCR4 PDE7A SMAP2 SCFD1 SANBR NOA1 MCOLN1 YIF1A PAPPA PSMD8 DCLRE1C CTSB TIAM2 CCT6A NSMCE4A NEDD9 TMBIM4 EIF4A1 TRIP12 TBC1D12 CBFB OSTM1 UBQLN2 FAM174B SLCO3A1 ZNF596 CCT5 KCTD18 OSBPL8 KANSL2 RAB3GAP2 N4BP2L2 MRPS11 OSBPL6 VEZT FOXP2 LETMD1 CSDE1 LARS1 CCDC34 POLR1B INPP5F RHBDD2 RSL24D1 EIF3B ARMCX4 ZNF611 LDB2 ZNF200 AJUBA SLMAP FBXO38 NR2C2 RNF125 SBNO1 CHPT1 NUP50 CLIP4 TTI1 SMNDC1 VPS41 GOLGA5 SMARCA4 FLVCR1 ZNF397 TSEN15 U2SURP GPR155 C5orf24 NUDT21 GTF3C3 CAST SF3A1 PDE4B ATE1 UBE2W AGPAT5 ODC1 EEF1E1 PSMD11 CBX4 CSNK1A1 POLR3C CUL4B RAB15 MIF4GD LYSMD4 PEX11A BRD3OS OFD1 CCNQ SCD PSMD6 MIGA1 CAP2 PTPRF G2E3 CROT FSAF1 MAOB SPATA7 ACTN2 SORT1 ZNF350 COPS3 SLC35A3 MT1G GSPT1 DNAJC27 WDR45B RIPOR2 INPP4B RAC1 RINT1 SLC30A7 OCRL LPP SNX24 DHX57 COCH USP54 FTSJ1 ARPP21 PIM1 TTC28 BET1L PLEKHA1 TRAPPC13 NUSAP1 TMEM100 PLPBP PDP2 ZNF346 RBBP4 AP3B1 C5orf22 MAGEF1 TSLIG2 DCTN4 PPP2CA ANGPTL1 GLUL TP63 HACL1 GABPA LBP ALKBH3 OIP5 EIF4ENIF1 APPBP2 DOP1A DLG1 IL10RB PANK3 TAF1D MLIP GPAM UBR7 EXOSC10 CD55 CDKL3 LMOD3 CDK17 DCP1A NTAQ1 DKC1 REPS1 PRKD3 KIF3B MPHOSPH9 DEPDC7 CNOT10 YEATS2 SP110 CPD KLB PDLIM3 CXCR4 PLCE1
Column: 13073_2014_59_MOESM4_ESM.xlsx-COPD_muscle_SAM_2class_unpaired-Up-regulated_genes_FDR_5_in_vastus_muscle_from_COPD_patients_compared_to_matched_controls

Genes (1577): ATXN10 CSGALNACT1 NRP2 DMRT3 PCGF5 IGF2BP2 FKTN KLF6 SLC34A2 SH3BGRL PDE7A ZMYM4 PRMT6 TGM2 KLHDC7A FBXL14 RPS5 EDARADD SRPK2 RPL21 NDUFB10 CCDC6 CXXC4 EIF3F BTBD19 RRAS2 CXXC5 DOCK1 HLF SMPD2 CYB5A TMOD2 OCRL SPAG6 SLC20A2 RAB33B NAB1 PTPN9 FAU GTPBP1 CYBRD1 MET KHDRBS3 PODXL HPRT1 POLD2 CASP7 TMEM143 RCOR1 KBTBD2 OTUD3 KRTCAP3 GPHN TNKS MT3 NIPSNAP2 PSMC3 MTCH1 LARP6 TCF7L1 F8 POLA2 ZC3H12C EXOSC4 CXCL6 DUSP2 C3 ACSF2 ITLN1 CADPS2 USP13 ZNF708 MTCL2 WWC3 CTSO ZFP30 DNAAF5 ARHGAP39 PNPLA4 ZNF473 TESMIN ATXN7L3B TMEM65 HNRNPF ZNF689 DPP4 PARVA ASL ETS2 ZNF177 GLIS2 CRTC3 WNK4 GNAI1 MTSS1 SLC41A1 ARHGEF26 TBX1 PRUNE1 TM9SF4 FBL KANK2 TRAK1 RPS17 MBD1 CILP KREMEN1 TSPAN12 ZNF329 CHP2 BRD3OS SKI RFTN1 NECAP1 CHRNA9 UBTD2 SRGAP2C TMEM98 R3HDM2 SERP1 STEAP2 CHRAC1 ZNF391 EGFL6 C15orf61 TFAP2A PCSK6 ITPRIPL1 COX10 DVL3 HNRNPUL1 FEM1B MAZ CBFB CDC42EP3 FAM167A RPL13A MARK1 CAMK2D PAK6 CLDN3 MICAL2 TTC39C SUV39H1 HOMER2 SLC39A6 ASIC1 KCTD12 POLR1H KLHL23 PAPSS2 DPH5 FBRSL1 CTDSP2 LEPROT CALCOCO2 IKZF5 MICAL3 BCL6 HERC3 CTNNB1 TSLIG2 PRSS12 ARFGEF3 GEM ZNF829 PPP1R3B DEUP1 TMPRSS3 ANO3 WWP2 PRPF8 TUBGCP4 SCNN1G DEXI HNMT KDM5B ZNF510 VLDLR ANAPC5 GSK3B ACOX2 PRR12 KIAA0513 BARD1 HIP1 MGLL TPT1 PRMT2IP GAS6 PRPF6 ZFR BTG4 PDE8A ETNK1 NTN1 BEX4 ITGA2 SLAIN1 ELF2 ZNF441 PEX11B SHMT1 KCNMB2 TXNDC16 ZNF750 RASD1 KPNA4 NCAPG2 SMDT1 MEX3C RPL32 MCM2 ADNP KAT6B TFPI ZBTB8A RPH3AL GSPT1 NDUFA13 SOCS6 ZNF43 FRMD4A ZNF496 TUB HDAC4 NEURL1B CHRM3 FGFR2 RSAD1 ZNF850 EMB PRKAR2B THSD7A HEYL RBPMS INHBB GPRASP1 TBC1D22B WNT4 NECTIN3 VGLL3 BTG2 REPS2 SPRY2 FOXO6 USP51 PIM3 POLDIP3 SPATA6 TTC31 TMEM203 DAPK1 GAS7 TRANK1 CLDN1 TSPAN2 PHF2 SULF1 MPI POMGNT2 GRTP1 ABCD3 IER5 FRAT2 ATP8B2 PGLYRP4 ILDR1 NFKBIA PIGS MAP3K1 PHF12 RBM47 ASXL2 ZNF416 NIN SMAD2 PLS1 FZD1 ZBTB6 STARD10 CNBP TBCEL ZNF304 TRIM68 GATAD2B HYI UBE3B ABCD2 PPM1D CD302 PRPF38A LRP2 UTY CDKN2AIP INPP5A RPL29 PTGER4 LANCL1 RTF1 ARMCX1 ATAD2 FAABTP DIRAS2 MPP7 KCTD6 SCARB2 PLEKHF2 PPP6C ZFP82 ZNF703 MAOB ZSCAN26 GLIS3 TRAF5 WBP2 PLCXD1 FAM117A TTC27 OCLN ATG9B RPL36 RIMS1 AXIN2 ITGB1 RBM8A SLC7A2 SLC29A2 ZNRF3 CPNE2 PIP5K1B PBLD SLC4A4 GYG2 IL20RA GID4 CYP2A7 GLE1 BCL11A SCAF8 ARHGAP4 MED29 MYL6B LTBP1 MYCL SSBP2 PPARA ALOX15 SMC1A EIF1 TDP1 RTTN SLC2A10 KIF13A SPATA24 FAM168A ZCCHC4 SLC29A3 PLAGL2 RPL19 PLEKHG4B TNIP1 SLC28A3 SPEN NCOA1 ALKBH8 KAT7 UGT8 POLN APP PCBP1 CYP2F1 RAB6B SPATA20 VAV3 FMO2 ALKBH2 SMAD7 EIF4EBP2 ECHDC3 ING1 SGCB SAMTOR THBS3 CX3CL1 HIRIP3 PIK3IP1 SRI NR3C2 USP33 SCAPER ITGA9 TPM2 NXN MTMR1 ZKSCAN2 FAM193A MSH6 TRIM23 RMI1 SLIT1 PCDH17 RPS29 LTF PBX1 MAP4K3 PAFAH1B1 ATP6V0E2 PIAS1 CLDN9 ELP2 TRIM8 MAGI3 COPS6 FAM86B1 KRT4 FGFR3 GOLPH3 ING5 ARRB1 ZRANB1 PRDM2 SAP30L IRF2BP2 PDZK1IP1 GDA KIF21A FAM89B DUSP1 CHST3 TGM3 TAB2 FBXW10 FRS2 DCTN4 NRXN1 GNB5 NDRG3 SLC44A2 FMO4 EGFR MAP3K20 BCOR CRISPLD2 ZNF512B HSP90AB1 TRMT9B PER2 CRADD SNX7 ASTN2 LPAR3 HSD17B11 CNN3 BAZ1B IFT54 NCOR2 ZNF45 CAP2 GP5 PKD2 NF1 CGN SIVA1 GTF2I KANSL1 TMED2 CTBP1 PRKAR1A HCN4 CPLANE1 FOXJ2 KCTD3 SUMF2 PAFAH1B3 USP21 ITM2A GALNT18 HSPA2 SCGB1A1 ANGPT1 CMC4 PNRC1 TDRKH RRAD GRAMD2A MCU MUC5B FXYD6 TRERF1 EFNB2 ST3GAL6 C12orf76 IRF2 MARK4 RAI2 COMMD2 PKP2 CASC3 RPL27 CIAO1 LRP12 ZNF423 HES2 RUNX2 ALDH2 TRNP1 CHTF8 RBM15B MINDY2 KIAA1191 LAS1L ANKFY1 ENTREP1 HSD17B8 CCDC117 IL12A MGP CPSF6 PFDN5 COP1 ZNF607 ZBTB44 GLS2 EVC GNA11 AMOTL2 SHROOM2 CMTM7 PAPSS1 BRAT1 ZNF275 TLR5 ENOX1 TNS3 SMARCC2 ABCC4 NDFIP1 GFOD1 ACSS3 TMEM97 KCNC4 NFIB AFG2A DUSP16 CACTIN RTL8A CCNI PLPP1 GPS2 MYCBPAP ZNF627 WDFY3 PGCKA1 ABCB10 SRD5A1 CA8 ARHGAP5 TOB1 TST SPTLC1 AMIGO1 RPL3 STOX1 HSF2 TMEM150C AMACR MROH9 RPS13 C9orf152 ZNF675 EP300 TUSC1 TTC5 RPS20 SF3A3 C14orf132 SIRT1 ECI2 AXIN1 SFTPB STXBP1 DTD1 MARF1 MBNL2 SLPI WAPL TFDP1 MRTFB IL4R PER3 SSBP3 IPO9 PRAG1 SLC6A1 TOPORS GAS2L2 IRX5 PRR15L XRN2 ZBTB26 FYB2 MBTPS2 EARS2 COPG2 LBH PPM1H MALL CRIM1 PIGO RFX2 SLC25A6 MAML2 CYP51A1 NFKB1 FERMT2 SENP2 BRI3 RHOV TBL1X POLH ABHD14B EIF4B ZNF709 TRRAP LSM14A MPST UTRN ZBTB10 C11orf68 DRD1 VEPH1 LGALS8 CAPN7 TAF4 ARFGEF1 EPDR1 EML1 CNST MAX DCDC2B TAF8 USP32 STEAP4 C1orf53 PPP1R15B PLK2 AUTS2 GABARAP CLCA2 CSNK2A2 ZNF844 CLDN8 NEDD4L MDC1 ODAD2 INO80D ZNF93 SPRED2 ATL2 EIF4H PAK4 NDRG2 CP KIF27 SPINT1 ZNF106 NXT2 LRATD2 DBP TUBGCP3 RBBP9 RNF144B SIRT3 CXADR PER1 PRKCE FABP6 PATL2 PHF8 CYC1 TRIM55 RASSF10 FAM110B C1orf21 ATP13A4 RFC1 PTGFR WDR38 PLAGL1 GATD3 FOXN3 CCDC136 TNRC6C PLSCR4 EPHA2 PGRMC1 CHKA RELA H2BC21 TBC1D14 FUNDC2 H2AC8 CASK SRRM1 STAG3 IQSEC1 ZNF134 FCHSD2 RPS4X SENP7 ERGIC3 PPP4R4 MAPKAPK5 CLN6 ATP13A3 SAMD13 LRIG1 SULT2B1 ZDHHC4 NDN PPP1R14C CHPT1 DNAH10 NHLRC4 SMARCA1 LDOC1 PSMD8 DDIT4 SGMS2 TEX26 DNMBP RNF130 KDM5A CCDC69 ADAMTS3 RPS7 SNTB1 SIAH3 PSAPL1 EIF4E3 LAMB3 FOSL2 PTPN21 HSD17B2 FAM107A CDH11 PDLIM1 HMGA1 BCL2L11 SRP68 PAK1 CC2D2A GLYR1 RPL39 NSMCE3 MAGI2 EPC2 RPL36A VMA22 HIPK3 SLIT2 PCGF6 NFIA MAP7 ADAMTSL3 ZNF609 RERE UBE2E3 HILPDA PRDM11 PHB2 WDR1 CLK4 DEPTOR SOX9 RNF220 PABPC4 PLCL2 NR4A2 UBE2D4 KDM5C RRM1 IL7 FBXW11 MTMR3 ZNF287 ZNF610 ECI1 SERTAD4 FHOD3 DALRD3 EPHX2 PDLIM4 SYCP2 SERPING1 MEIS1 YOD1 DCAF10 RCAN1 SIX4 SLC23A1 DDAH1 FLRT3 CYP2J2 LRRC37B CAB39 SF3A1 GNA14 ZMYND11 WAC ADGRA3 NCOR1 KDM4D GSTM4 TMA16 SPTLC2 CKB MT1H LGTN SNX19 IRS2 RCL1 DNAAF9 BTD SP4 TEF TMEM9 C3orf18 PXMP4 FMO3 HIBADH PRIM2 ACAT2 YPEL3 TMEM54 NOAZFP LMNB1 EPPIN CNTD1 TP53RK RAD21 PAX1 EPC1 SINHCAF CLPX RCAN3 SUMO2 LEPR MEF2C HS6ST1 TLE2 C12orf75 STPG2 CAPN13 INTS10 HLA-DQB2 COL9A2 TMCC2 FAM216B HCFC1 PPL ALDH7A1 FLNB CEP68 PDK4 CDCA4 CD81 AHNAK HNRNPK PARD3B EPHB6 ARHGEF11 ACTN1 KLHL26 SAV1 NPAS3 SRSF11 TMPO UQCRC1 MEPCE CENPM GINS1 GADD45B ZNRD2 CCNY NSMCE1 C11orf71 COBLL1 CHN2 SS18 ZNF626 DIP2C SMURF1 DEGS2 ULK2 CDC14A BCKDHB ANKRD35 ZNF830 TTC16 QTMAN GLI3 POMGNT1 SPACA9 KIF2A RTN4RL1 KLF12 NUP160 TERF2 FNDC3A RAD51B FTSJ1 TOR1AIP1 SLCO4C1 HELZ EPB41L5 NOTCH3 N4BP2L1 VEGFB EGLN1 DYRK2 TJP1 ZFP36L1 SYPL1 NOTCH2 WIPI1 THAP4 TSC2 NUP133 EPB41L2 SFXN3 CDH1 CNTN5 ADAMTS15 ACADM TGFBR2 PHF13 PLEKHS1 CTCF BBS5 KLF15 RPL4 COL5A2 PKIB ZDHHC2 ANTXR2 ARRDC3 PAX9 MT1E ZNF75D NHLRC2 FOLR1 ZBTB16 ACOT11 LMO4 KSR1 EEF2K ALKBH5 TNS1 GIGYF2 RPL30 ZNF418 RHOB NYNRIN UBE4B POLR3F PTPN14 CALM3 EEF2 CCNK ZNF853 LANCL2 MT1X UBE2H TSPAN6 NOP53 LRRC8B GMNC GNAQ SUPT3H SELENOW PRKCA PIP4K2B ARAP3 PRXL2B PKIG CNGA3 FNIP2 ZSCAN25 MAP3K12 GTF3C2 HMG20A SEC14L4 CREBL2 PPP1R3D MBD6 POLE4 UPRT SPATA2 SEC14L3 DCTN3 MBIP ABHD15 CPD PUM1 RPL10A USP30 ARX CYB5R1 D2HGDH CRISP2 SLC66A3 ATP6V1B1 TENT5C PTP4A1 CATSPERD MYLK MPL EFEMP1 SET MT2A KCMF1 BTF3 MRPL43 ZNF566 GPR135 IL6ST GRAMD1A SLIRP AFDN IGF1R RBM42 LLGL2 CCDC170 CFB CD164 RPS18 CITED2 GRHL1 UNC119B RTKN LONRF1 CDC42EP4 PLLP IRX2 ZNF19 LRRC8E FANCC ANXA4 USP27X MAPK1 BRD1 RNF14 ELAVL1 PABPC1 ATP2A2 SEPHS1 RBM12 ALDH1L1 AMT EPAS1 TMEM121 ZNF747 CERS2 MED26 DCAF5 VMA21 ZNF260 MLIP ZNF185 NUP98 NFU1 MRPL38 ZNF503 FBXO21 ABI2 AVPR1A MT1HL1 AGAP1 GRM5 ZCCHC3 ATF1 SMC2 FBXL12 MMP7 ADCY2 ATN1 CLDN16 TFEB PCDH20 DCAF7 BTG1 ERLIN2 MED12 ITGB4 WDR48 FAM174B AADAT RAPH1 PLPP3 GNG5 HEY2 ANXA1 ERP27 CDKAL1 ZNF658 MSRB3 SIDT1 ZBTB25 SNIP1 PARD6B SCD5 INO80 ZC3H18 CCDC8 HUNK SLC30A1 DUSP10 RBMS3 ZNF398 KLF9 LRRC4C DMTN TNKS2 ZNF317 LY75 RNF182 NTAQ1 RPS8 MBP FAM53C EPB41L1 RFC3 DNAH5 APOBEC4 EMILIN3 FDPS MAML1 DMBT1 KDM8 SERPINB3 DAZAP2 SUSD2 FAM120B CCDC97 ZNF615 IGFBP4 PABIR1 RPL11 CREBBP ZSWIM6 H1-2 IL1R1 STAM2 DNAJB1 ALDH3B1 EEF1G SORBS3 SDK1 ZNF135 ZFTA AKAP7 PEX14 PPP1R16B GTF2IRD1 BMP15 RHOU RAB5B TSC22D3 RPS23 FXYD1 ARID1A TSR3 ATG14 WBP11 SMIM19 FTO KLF13 HADH HNRNPU PLAC8 NPTX2 MTARC2 SH3RF3 FCMR ZNF548 GMNN DHRS12 NFATC2 CBX7 CTDSPL2 ZNF318 DESI2 ANO4 CYB5D1 SCARA3 CDC50B MUC15 ZNF497 KIAA0930 APCDD1 PPP2R5C CLGN SLC22A4 CCDC33 LTBP3 EYA1 PPDPF MPND WDR89 RPLP1 TLE3 SEMA5A NCOA5 CHST10 RPS6 MAMLD1 B3GNT2 DNAAF2 ZNF331 MT1G SULT1C4 RPS3A CARHSP1 ADD1 SNED1 WBP1L DLL1 TMEM45A NR1H3 JADE3 AZIN1 PNMA8A STX16 LRRN1 WEE1 KLHL8 PTPN3 ZNF41 KDM2B OVOL1 NCOA7 MECP2 MAOA PPP1R9A HEY1 RPRD2 CCDC88C SESN1 NAV3 RASSF8 RAD23A RASSF9 AZU1 SNX30 ACBD6 LMAN1 ZCCHC14 H1-10 PANK4 RIPK4 PELI2 ST6GAL1 PRMT8 ALKBH7 YAP1 PARP2 RAB40B RPLP2 NTHL1 TRIB1 PRKCB PINK1 FEM1A SLITRK6 ATP2B4 ABCA13 MKRN2 GALC DHCR24 FEM1C RNASEH2A ARCN1 LRP8 SUSD4 TESK2 ZMIZ1 SYNE3 PIGA AR TLCD1 TSHZ1 H1-0 PSME3 IL33 UXT PDGFC CHAMP1 NRARP ZNF516 ZBTB34 CEBPD THSD4 ARPC1A CORO2B UBE3C SLC46A1 CNNM2 CLIC6 ATRN ERBB3 OSBPL6 VKORC1L1 JUP NOB1 RCOR3 H2AJ ZFP3 IRX3 PPP2CA RGN MMACHC EID3 FAM168B CYP4B1 DAP APPL2 HINT2 ABHD17B HES6 RAI1 INAVA CDKN1C GPD1L FAAP20 NEURL3 TENT5B SCGB3A1 FJX1 EHF PCDH7 SMARCD3 FBN1 TRIB2 CRK SMAD3 PUDP SIN3A ZNF608 NELFE ZNF512 ZSCAN4 KCNB1 YTHDF3 KCNK5 SLC27A2 NUP205 MAU2 LATS2 TTLL11 PROS1 SIK2 SLC35D4 CBX4 CBLL1 SCGB3A2 DPYD OSBP PDE4DIP BOD1 FOXK1 BHLHE40 PLAG1 SASH1 TNFRSF21 TBCC MT1F SEMA3E POLR3C SCUBE3 ANO1 SIPA1L1 NT5E PIEZO1 NEK9 CTNND1 SPON2 RNF38 ZC3HAV1L GXYLT2 SIAH2 MTNAP1 ZFY MBTPS1 HTRA2 RIPK1 OTUD1 UBE2E2 ZNF511 PSEN1 MIER3 IL5RA FCGBP PLP2 MAPK14 ATP5F1B PRPF18 ZIK1 LONRF2 ZNF791 RBM22 PEAK1 TET3 EPN2 NDUFB9 MAN1A2 DENND1A STEAP3 FBXO42 HOATZ ADARB1 FZD4 KLF10 PXN DET1 CZIB ZNF22 ST13 SETBP1 EFHD1 DENND5B EPHX3 KCNJ2 FSTL1 SPRED1 KAT5 KANK1 GSE1 LSS PHACTR2 PTRHD1 KCNA1 IGFBP7 TM9SF2 ESRRG TMCO6 SGCE UBAC1 TMEM245 PI3 YRDC DYRK1A HEG1 GLUD2 WWC1 TRPT1 MYG1 CYP4Z1 PEX19 FIBP C1orf198 PAIP2B LTBP2 INSR SHANK3 OBSL1 HBB PCSK9 KLF3 ZNF474 SRRD BCL2L1 PIEZO2 ZNF407 ACSS1 CRIP1 WDR91 TMEM178A ABLIM3 HLA-B CDON ARHGAP29 RHOBTB3 H3-3B ZFX LRRC43 TFPI2 PCBD1 H2AZ2 SAA4 SLC25A3 SLC29A1 CYP4X1 TP53INP1 ZNF419 MB NFS1 PEG10 JAZF1 VAMP2 NHSL3 WFDC6 PATZ1 EIF4ENIF1 CDK14 KHNYN ANKRD54 FOS ERICH3 FOXA2 GAB1 RIPOR3 MED30 ELF4 SPOPL CD55 CRKL CCHCR1 GLRB SENP3 ZNF551 CCDC92 EXO5 RPLP0 CEP120 AIF1L POLR2D SMARCA2 ZNF594 ARSD CCDC81 TMCO4 ZNF763 SLC19A2 CORO2A MARCKS PRDM16 SLC44A4 TNRC18 KDM1B IRF6 IMPDH2 FZD8 TCEA2 SLCO2A1 MAML3 PANK1 SHANK2 ZNF572 ZBTB18 POU2AF1 ZNF32 NR3C1 ZFP36L2 NCOA2 DSTYK PHF10 MOCS3 DIDO1 GYS1 ATP12A ARF4 RAB23 KHSRP CYP2A6 RCAN2 PDE4A DSCAML1 CFAP107 WNT5B ANPEP CEP78 PUM2 DNAJA4 AFAP1L1 CNOT8
Column: 13073_2014_59_MOESM4_ESM.xlsx-COPD_lung_SAM_2class_unpaired-Down-regulated_genes_FDR_5_in_lung_of_smoking_COPD_patients_compared_to_health_non-smokers

Genes (742): EGF AKR1B1 ETV7 BMP7 FAM110C TMEM45B IDH2 HTATIP2 CKAP4 NFE2L1 WDR90 SPNS1 VSIG2 ST8SIA1 DPP10 FUCA2 RILPL2 DNAJC12 CCDC28A REM2 SPN MTHFD1L SHROOM1 RAB5IF CREB3L4 HEPACAM2 DHRS3 BCL2A1 GALE FAM114A1 TMEM92 HSPBAP1 BCAS1 CXCL14 S100A14 CRYGS ARMCX6 ATP10B SRPX2 LOXL4 CENPV BFSP1 ZBED6 PLAAT2 SCG5 TTLL7 B4GALT2 CLBA1 RPRM SMIM20 MRRF USP4 RABEP2 PRR4 TTC1 TMEM184B RNF145 JAKMIP3 TKT OSER1 CIMIP2A ATP6V0E1 FICD CYRIB CCDC190 CAPNS2 CD96 ANKRD11 CEP170 TRPV1 SYNJ2 TCEAL3 EMD AIFM2 NEK6 TXN CCPG1 ATP13A5 FAM3B PLAT DPF1 TCF4 SLC30A7 METTL9 SIGLEC11 METTL1 AKR1C3 NPDC1 KLHL6 SLC2A3 DUSP28 GPR183 MATK TPBG BCL2L14 HRK CH25H KIAA0319 TOM1 GRM7 NOP10 MCUB PRDX1 KRT8 VOPP1 CD86 IPO11 NICOL1 TMEM47 CYP4F12 ENTPD3 VPS13D NRDC CAPN9 FUT6 TSPAN13 FERMT1 ARMC9 SND1 SLC43A2 TFEC DAB2 CNDP2 TMEM200B SH3D19 WRN UPK1B CD44 TMPRSS4 CEP290 MACIR DPYSL3 NRP1 MPPED2 QPCT HGD AAK1 LASP1 MUCL1 PRKG1 TTC9 MEGF9 PLA2G4A LRRC69 CDK3 ITGAV ZNF467 GPT2 GNRH1 DNAJC10 NR0B1 FAM186A SERF2 TCN1 AKR1C1 TMED3 MAGOHB UQCC3 COLEC12 WARS1 FOXC1 ASCL1 CYP1B1 CCR2 RDH5 CYP1A1 HPX MIGA2 CCL2 MSRB1 DIO1 STRA6 LXN MPHOSPH6 CLDN10 PTPRK WDR41 S100A16 HM13 ABCC10 E2F3 MROH1 CA12 YARS1 PGAM1 THBS1 SLC37A3 ODAD4 ABCC3 ITGAE SRXN1 AP4B1 CNTNAP3 FAT3 TMEM200C SERPINB6 CHMP7 MIPOL1 SPAG9 PSMC1 SCG2 FOCAD KCNK6 FER1L5 AGR2 COL8A1 CMTM3 MITF PTK6 CYP26A1 SERPINB8 LAP3 TENM4 G6PD SMPDL3A FASTKD3 DSE MSR1 GCLC TEP1 ATP6V1E1 CYP4F3 GCLM BAIAP3 ZSCAN31 NOP58 CTTNBP2 PIH1D2 TNPO1 IGSF6 CFAP300 PRKX PMAIP1 GGNBP2 LFNG SLX4IP MUC5AC LRRC8A COMMD3 BICD1 ARB2A MATN2 ME1 ZMAT2 TIAM1 PET117 NKX3-1 SPTSSB FZD7 CDC14B PMEPA1 DRC10 SLC26A9 FBXO31 PRPF19 CFDP1 PPP1R14D SOD1 NOL3 RNF175 XKR6 C19orf18 FTH1 CBR3 PHF11 ABL2 CDH2 SMCO4 SEC24D SETD3 PID1 MCEMP1 ST3GAL4 ALOX5 STX18 HMBS RASGEF1A TIMP3 IFT80 ABCC1 GALNT5 ELMOD1 COL3A1 MTHFD2 SFN CYP4F11 DNAJB5 PSMD7 CALCA IP6K3 CYP2R1 SPP1 DHTKD1 BICDL1 STARD5 WIPF3 GNL3L MX2 CAP1 ACOX3 ADGRF1 CYSTM1 CACNA1D CYBC1 DLG4 MEDAG FASTKD1 FCER1A MST1R TENT4B TRADD SLC17A9 RIMKLA SUGT1 CEMIP LRP4 GSS KLC2 PARP10 SPRN SIDT2 PGD PRUNE2 TBC1D16 FAM135A ATP6V1G3 RIT1 MKNK1 ACADVL AKR1C4 TXNDC11 AKR1B10 SLC20A1 SCIN RAP1GAP DISP1 MAP1B IL1B TRABD MSH3 PSENEN GMDS ZDHHC16 GSTA4 SULT1A2 PICK1 IBA57 PIGP PLPPR2 FTL TTC13 BCO2 CDR2 WSB2 CARD19 FCGR2B TESK1 TNNI3 ASPHD2 TENM2 CLCNKB ATG2A LPCAT2 DNER FN1 GATC SP140L FMOD B4GALT4 ANKRD36 CES1 TPST2 RIN3 ELFN2 WDR4 SELENOI GALNT10 NQO1 NUPR1 SLC1A2 IDS INTS8 AHRR SLC35A1 DGKA MLEC NLN CENATAC RND3 SULT1A1 TSPAN5 DNTTIP2 EXOC3 ABHD2 NOVA1 TNNT3 STOX2 DCTPP1 NAA20 FHOD1 PARM1 CNGB1 PIR GPRC5C CARD6 CDKN2A AKR1C2 PALLD LRCH4 VPS33B CIMIP2C ARHGEF15 ACOT7 TALDO1 AGPAT4 RNF213 KRAS NPIPB3 SLC37A1 SLC36A4 CSTA GAD1 ERMP1 TIMM13 STAB1 MYDGF FAM174C GPHRA LRRFIP2 DDC CDK5RAP2 NR2F1 PAFAH1B2 SLC36A1 EME1 SGK3 NADK LRRC31 NARF ALDH1A3 MBOAT7 EML6 C1orf122 SLC3A2 XDH CEACAM6 TUBA1A ADGRA1 ADH7 UMODL1 RPL38 LTK TMEM213 CPE CYP2C9 FAM24B CYBB TLE1 SLC2A1 RPN2 TXNDC17 DUOX2 CLIP4 VPS45 GPAT4 GSAP ALDOA DEFB1 CDC42EP5 NANOS1 PSMB7 NADSYN1 PHTF2 GLA CHST6 ASCL3 HK2 DNAJC22 DENND11 SERPINF2 ANXA7 ARHGEF18 NOP14 SLFN12 SPINK5 PAK1IP1 IRAK3 SPA17 SIX3 ARAP1 GLRX2 DTNA TREX1 RMC1 TGFBI ATP6V0A4 ARPC1B EIF5B SUN2 ZNF554 RNF183 ENTPD1 SETD4 GALNT1 ARMCX3 GRP MARVELD2 MRPS5 PEX11G GALNT6 CEP85L ABTB3 PBXIP1 LGALS3 MAFG PTAFR FAH DMGDH RWDD2A PGM3 VPS13B TMEM74B FAM3D MLKL WDR72 PSMA1 LY6D FGFBP1 ENTPD4 TUBB6 ANXA3 GSR CABYR ST6GALNAC1 CFAP45 IFNAR2 TFF3 PHLDA1 STYK1 CISD1 HMGN4 KCNN4 RGS10 SPRING1 FKBP11 HDC DNHD1 TARS1 PSMD1 TIPARP B3GNT6 BACH2 CLEC10A TRPM4 MFSD1 EIF4G3 UHRF1 GULP1 PFKFB3 TRIM16 SLC51A ALOX5AP TMCO5A P3H4 NEB PTGS1 PCSK5 CIB1 WFDC1 MYOF LUZP1 NAV1 AGTPBP1 GPX2 CFAP92 MFSD2A SAMSN1 LAMA2 UGT1A6 SIRT7 SDCBP2 COL7A1 GALNT12 FHAD1 HS6ST2 MUC20 MEGF8 L3HYPDH CDKL3 IL20RB ACTR6 ATP6V0B STAP1 ALDH3A1 TIMP1 NDUFA8 IARS1 IMPDH1 CORO1C C6orf163 ABCB6 CEACAM5 PHEX TNPO3 FOLH1 TMED9 WDR12 PYCR1 MX1 CD109 BCAT2 PDPK1 UCHL1 FURIN SPATS2 TLR8 JPT1 L3MBTL1 FBXL7 CRLF1 SNX9 ATPSCKMT EPHB1 GPR34 SHTN1 PHAF1 DCLRE1C FAM81A KLF8 XPNPEP1 ACOT9 SFRP2 BTK ANXA2 FGD2 ANKZF1 CD53 RNFT2 RGS7BP ANKRD36B FBXO16 CEP15 EIF2AK3 HOXB3 VCP ZNF793 NTM PPAN UPP1 FUT3 MYO1G TAF1D PRDM15 AXDND1 TMC4 LRRC8D DDX27 C2CD3 MANF PIK3CD CCDC184 YIPF1 ACAD10 PLPP5 HOXA1 CPAP MCTP2 SYTL4 SH3RF2 WDR73 IFRD1 PSMD14 NBL1 EPHA7 RDH11 AZGP1 MSMB SERPINB13 SETD7 ATP1B3 GABARAPL1 OSBPL7 PUS1 IGF1 DIP2A CYSRT1 CEPT1 TIMCC PCSK1N DEFB124 FPR3 TMCC3 GCNT3 GNPNAT1 KLK12 ATF4 GYG1 UGP2 TXNRD1 CST6 NAT9 BIRC2 SKAP2 BUD23 UPF1 DGLUCY CHST15 AKAP12 ACP5 MTTP MALT1 CATSPERB DLGAP1 ADM DYM TFF1 SLC35F2 HADHB LHX6 ALAS1 HSP90B1 DNM3 TRAPPC8 GDAP1 SCRIB TSPAN1 SLC7A11 BSCL2 PNP P3H1 COA6 TRIM7 CBR1 SLC16A4 C8orf76 PNLDC1 S100A10 JAML CYB561A3 GMPPA TOP1 PHKB
Column: 13073_2014_59_MOESM4_ESM.xlsx-COPD_lung_SAM_2class_unpaired-Up-regulated_genes_FDR_5_in_lung_of_smoking_COPD_patients_compared_to_healthy_non-smokers

Paper: PMC4165371
